Paper: PMC2858576
Gene lists read by software from the paper's tables and supplementary files (Rummagene). Names were converted to human gene symbols, whatever the organism studied; row order is not kept.

Column: v1.xml-Table_2-gene_name
Genes (12): ACTA1 ACTA2 ANXA5 BAX CDH1 H1-1 H1-2 H2AC1 H4C2 KRT19 TUBB3 VIM
